Paper: PMC10252600
Gene lists read by software from the paper's tables and supplementary files (Rummagene). Names were converted to human gene symbols, whatever the organism studied; row order is not kept.

Column: foods-12-02101.nxml--Unnamed_6
Caption: **Table 3**  Design matrix and response value for MC and WI testsC1C2C3C4C5C6C7C8C9C10C11C12C13C14C15C16C17C18C19C20C21C22C23C24C25C26C27C28C29C30C31C32C33C34C35C36C37C38C39
Genes (20): BBS9, C12orf57, C2, C3, C4A, C5, C6, C7, C9, CD82, CKLF, MIEN1, NUCLEOLIN, PLAC8, POLR3E, POLR3F, POLR3G, POLR3H, SUPT20H, TBL1XR1
